Paper: PMC13099156
Source: Rummagene, which extracts columns of genes from supplementary tables. Genes are given as human symbols even where the study used another organism, and not in the table's order.

Column: v1.xml-Table_1-Gene
Genes (9): MMP1, MMP17, PLAU, MMP10, MMP9, PLAUR, PLAT, MMP14, MMP2
